Paper: PMC5008359 (part 2 of 2)
Source: Rummagene, which extracts columns of genes from supplementary tables. Genes are given as human symbols even where the study used another organism, and not in the table's order.

Column: oncotarget-07-22245-s004.docx-1-Inversely_related
Caption: that both correlate and inversely correlate with the results of functional studies (Supplementary Tables S1–**S3**)
Genes (146): ABCC3, ABCG1, ACO2, ALS2, APH1B, ARHGEF2, ARID3B, BCL2A1, BCL2L1, BCL2L12, BCL2L13, BCL2L2, BCL3, BEX2, BFAR, CAMK2G, CBL, CBS, CCL2, CCL5, CDK5R1, CEACAM1, CHMP4B, CLCN7, CLN3, CXCL1, CXCL2, CYB5A, DAD1, DAG1, DCAF7, DDAH2, DDIT4, DMAC2L, DNAJA1, E2F7, EBAG9, EI24, EWSR1, FBXO2, FLOT2, GAL, GBA1, GCLC, GCLM, GDF15, GRINA, HAND1, HLA-F, HMOX1, HSPA1B, HSPBP1, HSPE1, ICOSLG, IFI6, IFIT3, IFNGR2, IFNL1, IFNL2, IL15RA, IL32, INTS1, JAG1, JUND, LAMTOR5, LGALS3BP, LMO4, LRPAP1, MAD2L2, MAFG, MAPKAP1, MBOAT7, MED28, MEF2D, MGAT3, MNAT1, MST1, MSX1, NAGLU, NCOA4, NDEL1, NFE2L1, NFKB1, NFKB2, NFKBIA, NOLC1, NUAK1, NUP62, OSCAR, PCTP, PDCD10, PEA15, PHB1, PI4KB, PINK1, PLEC, PRMT5, PSMB10, PSMB8, PTPMT1, RAB32, RAP1GAP, RCAN1, RGS10, RPS24, S100A4, SCYL1, SELE, SERPINA3, SERPINH1, SH3GLB1, SIGIRR, SKP2, SLC3A2, SLC40A1, SNCB, SOCS1, SOD2, SRC, SRF, STAT5A, STRADB, STX8, STXBP1, TAGLN2, TAOK3, TBP, TIMP2, TNFAIP3, TNFAIP8, TNIP2, TPD52, TRAF1, TRIAP1, TSC1, TSC22D3, TUB, UBQLN1, USP18, UXT, VEGFB, VOPP1, WDR4, WFS1, XBP1, YWHAG

Column: oncotarget-07-22245-s004.docx-1-Inversely_related_2
Caption: that both correlate and inversely correlate with the results of functional studies (Supplementary Tables S1–**S3**)
Genes (134): ABL1, ADORA3, AFAP1, ANTXR2, APOBEC3B, AR, ATG5, ATN1, ATP2A2, BACH2, BLM, BUB1B, CABLES2, CAMK4, CAPN10, CASP3, CASP7, CCDC88A, CCNB1, CD69, CDC20, CDC25C, CDKN3, CDT1, CHEK2, CKAP2, CNKSR1, DAB2, DEPDC1, DKK1, DNASE1L1, DOCK1, DUSP6, ECT2, EGR1, ELF4, F2R, F2RL1, FAF1, FBXO32, FGFR4, FOS, FOXF2, FRMD6, GULP1, H2AX, HIPK2, HMMR, IL2RG, ING3, ITGA6, ITGB1, JADE1, KRAS, KYAT1, LDHA, LRP5, MAD2L1, MALT1, MAP3K20, MAP3K9, MAPK10, MBP, MCM7, MCU, MELK, MIB1, NME4, PAK2, PCDHGA3, PDE5A, PDK1, PERP, PMEPA1, POLH, PPP2R5A, PRKDC, PTGER4, PTPN13, PTPN2, PTTG1, PYCARD, RAB22A, RAD21, RANBP9, RASA1, REPS2, RFK, RIPK1, RRM1, RTN4, RUMY1, RUNX1, SCP2, SCRIB, SDC1, SELL, SEMA3A, SH2D4A, SH3KBP1, SIAH1, SIRT2, SLAMF6, SLC25A24, SLC29A1, SMPD2, SNAP25, SPAG5, SPTBN1, ST3GAL3, STAG1, STAP2, TCF12, TFDP2, TFPI, TIA1, TLR1, TNFRSF8, TOP1, TOP2A, TP53BP2, TRAF7, TRIB2, TRIM13, TRPS1, TSC22D2, TTK, UACA, ULBP3, USP7, WIPF1, XPR1, ZFYVE16, ZMYND11

Column: oncotarget-07-22245-s004.docx-2-Expected
Caption: that both correlate and inversely correlate with the results of functional studies (Supplementary Tables S1–**S3**)
Genes (19): ARHGDIB, ATF3, BRMS1, CMTM8, DNAJA3, DPYSL2, EBI3, GRINA, HMOX1, HTATIP2, IFIT2, IL15, MYH9, RAP1GAP, SIRPA, STAT1, TIMP2, TNFSF10, TSC1

Column: oncotarget-07-22245-s004.docx-2-Expected_2
Caption: that both correlate and inversely correlate with the results of functional studies (Supplementary Tables S1–**S3**)
Genes (65): ACSL4, AFAP1, AKT3, ANXA2, AR, AURKA, BCAR3, BMI1, CCDC88A, CCN1, CCN2, CD44, CDCP1, CTBP2, CTTN, DAB2, DIDO1, DOCK1, DVL2, ECT2, EGFR, EGR1, ELMO1, F2R, F2RL1, FGF10, FOXM1, FOXQ1, HAS2, HGF, HIF1A, HMMR, ITGA2, ITGA6, ITGB1, JAK2, KPNA2, KRAS, LCK, LIN28B, LMO7, MAP3K7, MERTK, NHERF1, NRG1, PAK2, PDK1, PPFIA1, PRKCA, PTGER4, PTK2, PTP4A2, PTTG1, PXN, RANBP9, RAP1B, RAP2A, ROR1, SLC2A1, SSH1, ST6GAL1, TCF12, VEGFC, VIM, WWTR1

Column: oncotarget-07-22245-s004.docx-2-Inversely_related
Caption: that both correlate and inversely correlate with the results of functional studies (Supplementary Tables S1–**S3**)
Genes (36): ACTN4, ARF1, C1QBP, CCL2, CCL20, CCL5, CDC25B, CDC42, CX3CL1, CXCL10, DPAGT1, DYRK1B, EFNB3, EPHA2, ESRRA, ETS1, GDF15, IGFBP6, IL15RA, LIMK1, MAP3K8, MST1, PHB1, PLAAT3, PRMT5, PTP4A3, RHOB, S100A4, SHC1, SOD2, SRC, STMN3, TNF, TNFAIP8, VEGFB, VGF

Column: oncotarget-07-22245-s004.docx-2-Inversely_related_2
Caption: that both correlate and inversely correlate with the results of functional studies (Supplementary Tables S1–**S3**)
Genes (18): ARRDC3, CAT, CHST10, FAF1, GJA1, GNAI1, IRS1, LAMC2, MINDY3, MTBP, NDRG1, NRP1, RASA1, SEMA3A, SPRY2, TP63, TPM3, VASP

Column: oncotarget-07-22245-s002.docx-0-Expected
Caption: regulate genes that both correlate and inversely correlate with the results of functional studies (**Supplementary Tables S1**)
Genes (66): ABCC3, ACTN4, ADGRG1, ARID1A, ATF5, ATP5IF1, BCCIP, BMF, BNIPL, CCDC85B, CDCA4, CHD5, COMMD5, DACT3, DAXX, DBI, DIABLO, DNAJA3, DNAJB2, DNAJB6, EEF1B2, EI24, EIF1, EMP3, ERF, FBLN1, FBXO2, FKTN, GABPB2, GADD45A, GEMIN2, GPS2, HMOX1, LILRB1, MED25, MSX1, MTA1, MUL1, MXD4, MXI1, NFKBIB, NRG2, NUMA1, NUP62, NUPR1, PCBP4, PDCD4, PLAAT1, RALBP1, RBM10, RNH1, RPL26, SH2B3, SIGIRR, SREBF1, SRM, SSTR2, TCF3, TIMP2, TNFRSF25, TOP3A, TSPO, TSPYL2, TXNIP, UCP2, UXT

Column: oncotarget-07-22245-s002.docx-0-Expected_2
Caption: regulate genes that both correlate and inversely correlate with the results of functional studies (**Supplementary Tables S1**)
Genes (441): ABCB7, ABI2, ACER2, ACER3, ACSL4, ACTB, ACVR1, ADAM17, ADAM9, ADAR, ADM, ADNP2, AFAP1, AGGF1, AGO2, AGO3, AGO4, AHR, AKAP13, AKIRIN1, AKR1C3, ALCAM, ALDOA, ALG14, AMACR, AMD1, ANGPTL4, ANXA2, API5, APP, ARFGAP3, ARFGEF1, ARFGEF2, ARHGAP24, ARHGAP5, ARID3A, ARL5A, ARRB1, ASAH1, ASCC3, ASPM, ATF6, ATP7A, AURKA, B4GALT6, BCAT1, BIRC2, BIRC3, BIRC6, BMAL1, BMI1, BMP6, BMPR1A, BPNT1, BTN3A1, BTRC, BUB3, C1GALT1, C1GALT1C1, CALCRL, CAPN2, CASP6, CASP8, CCDC88A, CCN1, CCN2, CCNA2, CCNB1, CCND1, CCNDBP1, CCNE1, CCNE2, CCPG1, CCT2, CD151, CD164, CD2AP, CD44, CD46, CDC14B, CDC16, CDH1, CDK1, CDK13, CDK2, CDK5, CENPF, CEP43, CHKA, CHUK, CITED2, CLCN3, CNOT6, COPS4, COPS6, CSNK1G3, CSNK2A1, CSRP1, CTNNB1, CTSB, CTTN, CUL1, CUL4A, CUL4B, CUX1, CXCL1, CXCL8, CYP2J2, DDAH1, DDR1, DDX17, DDX5, DICER1, DIDO1, DKK1, DLGAP5, DMTF1, DNAJA2, DNM1L, DOCK1, DSG2, DUSP10, DUSP6, DVL3, E2F3, E2F5, E2F6, EBI3, ECT2, EEA1, EGFR, EGR1, EIF4A1, EIF4E, EIF5A2, ELMO2, EOMES, EPAS1, EPCAM, EPHB2, EPS8, ERBB2, ERCC1, ERO1A, ERO1B, EXOC4, EXOC5, EXT1, EXTL3, F2R, F2RL1, FAIM, FASN, FAT4, FBXW11, FDFT1, FER, FGF2, FKBP1A, FNDC3B, FOS, FOXQ1, FUT4, FUT8, FZD4, FZD7, GAD1, GCH1, GCNT2, GFM1, GLB1, GLCE, GLDC, GNAQ, GOLM1, GOLPH3, HDAC8, HEYL, HGF, HIF1A, HIF1AN, HK2, HLA-DMB, HMGCR, HNRNPK, HOXB3, HOXB4, HSP90B1, HSPA4, HSPD1, HUWE1, ICAM1, ID4, IDE, IER3, IGF1R, IL11RA, IL13RA1, IL6ST, ILF3, ILK, IMPACT, ITGA2, ITGAV, ITGB1, ITGB4, JAK1, JAK2, KCNMA1, KDM2B, KDM5B, KIF11, KIF18A, KIF20B, KIF2A, KIF3A, KIF3C, KMT2C, KMT5B, KPNA2, KRAS, LAMB1, LAMC1, LATS2, LBR, LCK, LCN2, LDHA, LEPR, LGR4, LIG4, LIN28B, LTB, MALT1, MAP1B, MAP2K1, MAP2K5, MAP3K4, MAP3K7, MAP4K4, MAPK1, MAPK13, MAPK6, MAPK9, MBP, MCFD2, MCL1, MDM2, MEMO1, MET, METAP2, MFN1, MMP25, MORF4L1, MSH2, MSH3, MSI2, MSRA, MUC1, MYD88, MYOF, NAE1, NAMPT, NASP, NBN, NCOA2, NCSTN, NEDD4L, NEK2, NFAT5, NFIA, NFKB1, NFKB2, NFKBIA, NFYA, NOC3L, NPC1, NR2C2, NRAS, NRG1, NUMB, NUP98, OPA1, OPTN, OSBPL1A, P4HA1, PAK2, PALLD, PDE4D, PDE5A, PDF, PDGFC, PDPK1, PFKM, PGK1, PHIP, PIGN, PIK3C2A, PIK3CA, PIK3CB, PIK3R1, PKM, PLAG1, PLAU, PLCE1, PLD1, PLK2, PLS3, POT1, PPIA, PPP3CB, PRDX3, PREP, PRKAA1, PRKAR1A, PRKCA, PRKCE, PRKD1, PRKD3, PRKX, PRMT6, PRPS2, PSMC2, PTGER4, PTHLH, PTPN1, PTPN11, PTPN13, PTPN3, PTPRA, RAB11A, RAB1A, RAB28, RAB5A, RAC1, RAD50, RALA, RALB, RAN, RAP1B, RASGRP3, RBBP9, RBM3, RCAN1, RECK, RECQL, REL, RHOQ, RIGI, RIOX2, RIPK1, RLIM, ROR1, RPA1, RPS6KA3, RRM2, RUVBL1, RYK, SDCBP, SEMA4D, SERPINE1, SGK1, SHMT1, SLC12A2, SLC12A4, SLC20A1, SLC30A1, SLC30A6, SLC39A6, SLC52A1, SMC3, SMO, SPAST, SPP1, SPTBN1, SRSF5, SS18, SSR1, STAM, STAM2, STAT3, STAT4, STAT5B, STEAP2, STK17A, STK24, STK38L, STK39, STT3B, SYNM, TACC2, TADA3, TAF9B, TASP1, TCP1, TDG, TEAD2, TEAD4, TFRC, TGIF1, TGIF2, TIMP1, TIRAP, TNF, TNFAIP8, TNFRSF10B, TNFRSF12A, TNS3, TOP2A, TP53BP1, TPP2, TPR, TRAF5, TRIB2, TRPC1, TSNAX, TTC5, TTLL7, TXNDC5, UBE2A, UBE2N, UBR5, UFL1, UGCG, USO1, USP1, USP18, USP47, VAPA, VCL, VEGFC, VGF, VIRMA, WAPL, WLS, WWTR1, XRCC5, YAP1, YES1, ZMYM2, ZNF451

Column: oncotarget-07-22245-s002.docx-0-Inversely_related
Caption: regulate genes that both correlate and inversely correlate with the results of functional studies (**Supplementary Tables S1**)
Genes (127): ACACA, ACIN1, AHNAK, AKIRIN2, ANTXR1, ARF1, ARHGEF1, ARHGEF2, ATP5MC1, BASP1, C1QBP, CBX7, CD320, CDC20, CDC25B, CDCA5, CDK4, CDK6, CDT1, CEP131, CISD1, CKS1B, CNTFR, COPS2, CORO1B, CRCP, CREB1, CSF2RA, CYBA, DAPP1, DCLRE1A, DEPTOR, DIXDC1, DOHH, DTL, DUSP12, E2F4, EEF1D, EMP1, ETS1, EWSR1, FANCD2, FBRS, FEN1, GJC1, H2AX, HGS, HMGB1, HMGB2, HNRNPA2B1, HOXC6, HSF1, ID3, IGBP1, IL18, ISG15, LEP, LGALS1, LMNA, LRPAP1, MCM10, MCM4, MCM8, MDK, MED1, MFGE8, MPRIP, MRTFA, MXD3, NAA38, NACA, NCOR2, NDEL1, NOLC1, NOP58, NSA2, NSMF, NUDT1, ORAI1, PCK2, PFDN5, PIDD1, PIN1, PIP4K2B, POLR2F, POLR2L, PPIB, PPL, PPP1R15A, PSMA4, PTGDS, PTMA, PTP4A2, PTPMT1, RALGDS, RANBP1, RARA, RCE1, RPS15A, RPS9, S100A4, S100A6, SERPINH1, SET, SH2B1, SHC1, SLC44A4, SLC7A5, SNX12, SP1, SPTAN1, SRC, SRF, STX3, SUMO2, TBC1D8, TBP, TBX1, TFF3, THRAP3, TIMELESS, TNFSF14, TPD52, TXLNA, UBE2C, ULK1, YWHAG

Column: oncotarget-07-22245-s002.docx-0-Inversely_related_2
Caption: regulate genes that both correlate and inversely correlate with the results of functional studies (**Supplementary Tables S1**)
Genes (221): ABCC1, ABCC5, ABLIM1, ADAMTS1, ADIPOR1, AJUBA, AKAP12, AKTIP, ANXA7, APBB2, APPL1, ARID4A, ARID4B, ARRDC3, ASNS, ASPH, ATG5, ATG7, ATP6V0A2, B3GNT2, B3GNT5, BACH2, BAX, BCAN, BHLHE40, BMPR2, BTG2, CAPRIN1, CAPRIN2, CASK, CASP3, CASP7, CAST, CAT, CAV1, CCNG2, CCNL2, CD40, CD83, CDK11B, CDK8, CHEK2, CPEB1, CREG1, CRLF3, CSE1L, CSNK1A1, CTBP2, CTH, CTNNA1, CTSV, CUL2, CXADR, CYLD, DAB2, DCBLD2, DDX3X, DLG1, DNER, DUSP5, DVL1, DYNC1H1, DYRK1A, EEF1A1, EGR2, EIF2AK2, EIF4G2, ENPP1, ERRFI1, FBXL2, FBXO11, FBXW7, FGFRL1, FOXN3, FRMD6, G3BP1, GEM, GPNMB, HAS3, HERC2, HOXA5, IFIT3, IFNAR1, IFNGR1, IFNL2, IFNL3, IFT74, IFT88, IQGAP1, ITGA6, ITPR1, JUNB, KCND2, KDM3B, KIF23, KIFAP3, KLF10, KLF13, KLK3, KRIT1, LAT2, LATS1, LIFR, LIMK1, LIPA, MACROH2A1, MAP3K2, MCRS1, MEN1, MERTK, MIB1, MINDY3, MORC3, MXD1, NAB1, NACC2, NDFIP1, NFE2L2, NFIB, NOTCH2, NPDC1, OAS3, P4HA2, PAQR3, PARG, PCYOX1, PDS5B, PEX2, PHC3, PHF14, PHLDA1, PHLDA2, PKP2, PLCL2, PLOD2, PLSCR1, PLXNA1, PMEPA1, PNPT1, PPM1A, PPP2CA, PPP2R1B, PRKN, PROS1, PTPN12, PTPN14, RAD17, RANBP9, RAP1GAP, RASA1, RASL10A, RB1, RBBP4, RBBP7, RBL2, RCHY1, RGN, RHOB, RHOH, RNASEL, RND3, RNF111, RNF14, ROCK1, ROCK2, RPS6KA2, RRAS, SEC23A, SERINC3, SESN1, SGPL1, SIX5, SLC71A1, SMAD4, SMARCA1, SMYD2, SPRED1, SPRY1, SPRY2, SPRY4, ST7L, STARD13, STAT1, STEAP3, STK3, STRN, STX2, SYNJ2BP, TANK, TAP1, TBK1, TCF12, TES, TEX11, TFPI, TFPI2, TGFBR2, TGFBR3, TJP1, TLR6, TOM1L1, TOP1, TP53BP2, TP53INP1, TRIB1, TRIB3, TRIM24, TSG101, UBE2D3, ULK2, USP10, USP16, VLDLR, VMP1, WARS1, WDR48, WIPF1, WTAP, YWHAZ, ZFP36, ZMAT3

Column: oncotarget-07-22245-s002.docx-1-Expected
Caption: regulate genes that both correlate and inversely correlate with the results of functional studies (**Supplementary Tables S1**)
Genes (90): ACIN1, ADRM1, AKAP1, ANTXR1, ATG14, ATN1, BMF, BNIP3L, BNIPL, BOK, BRCA1, BRMS1, CACNB3, CAMLG, CCAR1, CCDC86, CDC20, CDK4, CDK6, CDT1, CSF2RA, CYBA, DAXX, DEDD2, DFFA, DIABLO, DNAJA3, DPM3, E2F2, EGLN2, EMP1, EMP3, ETS1, FAM162A, FAU, GADD45A, GPS2, H1-2, H2AX, HMGB1, HMGB2, HS1BP3, ID3, IL10, IL17RD, IL18, ISG15, ITGB3BP, LAMP1, LGALS1, LILRB1, MBD4, MED1, MPRIP, MRPL41, MUTYH, MYH9, NCOR2, NFKBIB, NME4, NRGN, NUMA1, NUPR1, ORAI1, PDCD4, PIDD1, PIN1, PLAAT1, PPIB, PPP1R15A, PRELID1, PRPS1, PTGDS, PTRH2, RASSF6, S100A6, SET, SHC1, SIVA1, SMARCC1, SREBF1, SSTR2, STX1A, TCF3, TGFBI, TIPE1, TNFRSF25, TNFSF14, TXNIP, UBE2L3

Column: oncotarget-07-22245-s002.docx-1-Expected_2
Caption: regulate genes that both correlate and inversely correlate with the results of functional studies (**Supplementary Tables S1**)
Genes (396): ABCB7, ABCC1, ABCC4, ABCC5, ABCE1, ACSL4, ADAM17, ADAR, ADH5, ADM, ADNP2, AFG3L2, AGGF1, AGO2, AGO3, AGO4, AHR, AKAP12, ALCAM, ALDH2, ALDOA, ALMS1, AMACR, ANGPTL4, ANXA2, ANXA4, ANXA5, ANXA7, APH1B, API5, APIP, ARF4, ARSB, ASAH1, ASNS, ATP11C, ATP2B1, ATP2B4, ATP2C1, ATP7A, AURKA, B4GALNT1, BABAM2, BAZ1A, BBS2, BCL2L13, BHLHE40, BIRC2, BIRC3, BIRC6, BMI1, BTG2, BTRC, CALCRL, CAPRIN1, CAST, CAT, CAV1, CCN1, CCN2, CCND1, CCT4, CCT6A, CCT7, CD151, CD164, CD2AP, CD44, CD46, CD47, CDC14A, CDCP1, CDH1, CDK8, CENPE, CENPF, CERKL, CERS6, CES1, CHKA, CHUK, CITED2, CKAP5, CLCN3, CPEB4, CTBP2, CTNNB1, CTSV, CTTN, CUL1, CUL2, CXADR, CXCL1, CXCL8, CYP26B1, CYP2J2, DCAF7, DDR1, DHX9, DICER1, DIDO1, DPP8, DPYD, DSP, DUSP10, DVL1, DYNC1H1, E2F6, EFEMP1, EGFR, EGR2, EIF4E, EIF4G2, ELP1, EOMES, EPAS1, EPCAM, ERBB2, ERCC1, ERCC5, EXOC2, FAIM, FANCL, FASN, FAT4, FBXL5, FBXW7, FDFT1, FER, FGF2, FGFRL1, FIGNL1, GCLM, GEM, GLO1, GLUD1, GORASP1, GPHN, GRB10, HADHA, HDAC9, HEXB, HEYL, HGF, HIF1A, HIPK3, HK2, HLTF, HMGCR, HNRNPK, HOXB4, HSD17B4, HSF2, HSP90B1, HSPA4, HSPA9, HSPD1, IFIT3, IFNL2, IGF1R, IL6ST, ILF3, ILK, INTS3, IPPK, IREB2, ITGA2, ITGAV, ITGB4, JAK2, JUNB, KCND2, KCNMA1, KDM2B, KIF11, KIF14, KIF3A, KIFAP3, KLK3, KPNA2, KRT18, LCMT1, LDLR, LEPR, LGMN, LGR4, LIG4, LIMS1, LIN7C, LRP8, LYNX1, MAP2K1, MAP3K2, MAP3K4, MAP3K7, MAPK1, MBTPS1, MCL1, MCRS1, MDM2, MERTK, MET, METAP2, MFN1, MSH3, MSRB3, MTM1, MTMR2, MTMR6, MTMR9, MUC1, MXD1, MYO6, NAMPT, NBN, NCAPG2, NCEH1, NCOA2, NCSTN, NEK1, NEK2, NEK6, NEK7, NFAT5, NFE2L2, NFIB, NFKB1, NFKB2, NFKBIA, NFYA, NPC1, NPHS1, NR2C1, NR2C2, NRAS, NSF, NUP58, OGG1, OPA1, OPTN, PAF1, PAFAH2, PALLD, PARD3, PARP16, PDE4B, PDE4D, PDE9A, PDGFC, PDPK1, PEX11B, PFKM, PHIP, PIAS2, PICK1, PIGA, PIK3CA, PIK3CB, PIK3R1, PKM, PLAU, PLD1, PLK2, PLS1, PON2, POT1, PPIA, PPID, PPP1R2, PPP2R1B, PPP3CB, PRDX3, PRKAA1, PRKCA, PRKCE, PRKD1, PRKD3, PRKN, PROS1, PSMB8, PSMC1, PTHLH, PTPN11, RAB28, RABGGTA, RAD18, RAD50, RANBP2, RAP1B, RAP1GAP, RB1, RBL2, RBM3, RCAN1, RDH10, RECQL, REL, RELB, RETREG1, RGN, RND3, RNF34, ROR1, RPA1, RPS6KA3, RRAS, RRM2, RRM2B, SCARB2, SELE, SERP1, SERPINE1, SERPINI1, SETX, SGK1, SIAH2, SLC12A2, SLC20A1, SLC2A3, SLC4A7, SLC9A4, SLCO1B3, SMARCA1, SMARCA5, SMO, SNX7, SON, SORBS2, SORL1, SOX21, SP3, SPG7, SPINT1, SPP1, SPRY2, SQSTM1, SRI, SRXN1, STAM, STAT3, STAT5B, STK40, SUN1, TAF9B, TANK, TASP1, TAX1BP1, TBK1, TBL1XR1, TCERG1, TCP1, TEAD2, TEX11, TGFBR2, TIMP1, TLR6, TMBIM4, TMED10, TMX1, TNFAIP8, TOP2B, TP53BP1, TPM3, TPP2, TPR, TRAF5, TRIB1, TRIM24, TRPC1, TSG101, TXNDC5, TXNRD1, UBA3, UBR2, UGCG, USP10, USP18, USP47, VAMP2, VAMP3, VAPA, VCL, VCP, VEGFC, VPS13A, VPS41, WAPL, WEE1, XPO1, XRCC5, YAP1, YME1L1, YWHAB, YWHAE, YWHAZ, ZMYM2

Column: oncotarget-07-22245-s002.docx-1-Inversely_related
Caption: regulate genes that both correlate and inversely correlate with the results of functional studies (**Supplementary Tables S1**)
Genes (100): ABCC3, ACO2, APRT, ARHGEF1, ARHGEF2, ARID1A, ARID3B, ATF5, BCL2L12, CAMK2G, CBS, CCBE1, CDR2L, CENPB, CHMP4B, CNTFR, CREB1, CREBBP, DAD1, DAG1, DDIT4, DEPTOR, DMC1, DNAJB2, DNAJB6, E2F4, EBAG9, EEF1D, EI24, ERF, EWSR1, FANCD2, FANCE, FBLN1, FBXO2, FEN1, GADD45GIP1, GJC1, HMOX1, HOXC6, HSF1, HSPA1B, HSPBP1, INTS1, KRT8, LEP, LMO4, LRPAP1, MAD2L2, MCM10, MDK, MEF2D, MFGE8, MRTFA, MSX1, MXD3, NAA38, NCOA6, NDEL1, NEDD8, NME2, NOLC1, NRG2, NUAK1, NUDT1, NUF2, NUP62, PCK2, PLEC, PRDX5, PTMA, PTP4A2, PTPMT1, RARA, RGS10, RPS24, S100A4, SCG5, SERPINH1, SIGIRR, SP1, SRC, SRF, STX8, STXBP1, TAF10, TAOK3, TBP, TFF3, TIMP2, TNPO2, TNRC6A, TPD52, TRIAP1, TUB, UBE2C, UBQLN1, UXT, WDR4, YWHAG

Column: oncotarget-07-22245-s002.docx-1-Inversely_related_2
Caption: regulate genes that both correlate and inversely correlate with the results of functional studies (**Supplementary Tables S1**)
Genes (272): ACER2, ADAMTS1, ADRB1, AFAP1, AIFM1, AKR1C3, ALDH1A3, ANKRD1, ANTXR2, AP1G1, APOBEC3B, APP, APPL1, ARL8B, ARRB1, ATF6, ATG4A, ATG5, ATG7, ATP1A1, ATP2A2, ATP6AP2, ATP7B, BACH2, BAX, BID, BMP6, BPTF, CAPN2, CAPRIN2, CASP3, CASP6, CASP7, CASP8, CCDC88A, CCNB1, CCNC, CCNE1, CCNL2, CCNT1, CD40, CD69, CDK2, CDK5, CHEK2, CKAP2, COP1, CREBL2, CSE1L, CSNK2A1, CTH, CTNNA1, CTSB, CTSL, CUL4B, CUX1, CYLD, DAB2, DDX3X, DDX5, DEDD, DKK1, DNM1L, DOCK1, DRAM1, DSG2, DUSP6, E2F3, ECT2, EEF1A1, EGR1, EIF2AK2, EPHB2, ERCC3, F2R, F2RL1, FAF1, FBXL2, FKBP1A, FOS, FRMD6, FUT4, GCH1, GFPT1, GMFB, GNA12, GNAQ, GPR37, GSR, GULP1, HAS3, HMOX2, HOXA13, HOXA5, HTRA1, HUWE1, ICAM1, IDE, IER3, IFIH1, IFNAR1, IFNGR1, IL11RA, IL1R1, ING3, IRF7, ITGA6, ITGB1, ITPR1, JAK1, KIF1B, KLF13, KLRF1, KRAS, KYAT1, LATS1, LATS2, LCN2, LDHA, LGALS8, LIPA, LTB, M6PR, MALT1, MAP1B, MAP2K5, MAP3K20, MAP3K8, MAP3K9, MAP4K4, MAPK13, MAPK9, MBD1, MBP, MCOLN3, MCU, MEN1, MIB1, MLKL, MOAP1, MSH2, MSI2, MX1, MYD88, MYO7A, NAE1, NDUFAF1, NIF3L1, NOTCH2, NSMAF, NUMB, OAS1, OAS3, OLR1, OMA1, PAK2, PANX1, PARG, PARP14, PDCD2, PDCD6IP, PDE5A, PERP, PHLDA1, PKN2, PLSCR1, PMEPA1, PNPT1, PPM1A, PPP2CA, PPP2R5A, PRKAR1A, PRKDC, PRKRA, PRMT2, PSEN2, PSMD6, PTGER4, PTPN1, PTPN13, PTPRA, QKI, RAB1A, RAC1, RALB, RANBP9, RASA1, RASL10A, RBBP4, RECK, RELCH, RFK, RHOB, RHOH, RIGI, RIPK1, RNASEL, RNPS1, ROCK2, RPS6KA2, SCP2, SCRIB, SEC23B, SENP2, SERINC3, SGPL1, SGPP1, SH3RF1, SLC25A24, SMAD4, SNAP25, SOAT1, SORT1, SP110, SPIN1, SPTBN1, STAM2, STAP2, STAT1, STAT4, STEAP3, STK17A, STK24, STK3, SUB1, TAF1B, TBCCD1, TCF12, TFDP2, TFPI, TFPI2, TFRC, TGFBR3, TIA1, TIRAP, TJP2, TLR1, TMEM158, TNF, TNFRSF10A, TNFRSF10B, TNFRSF12A, TOP1, TOP2A, TP53BP2, TP53INP1, TRIB2, TRIB3, TRIM13, TRMT11, TRPS1, TSC22D2, TTC5, UACA, UBE2K, ULK2, USP12, VGF, WDR19, WDR48, WIPF1, WTAP, WWC3, XPR1, YES1, ZFAND5, ZFP36, ZFYVE16, ZMAT3, ZMYM3, ZMYND11, ZNF148

Column: oncotarget-07-22245-s002.docx-2-Expected
Caption: regulate genes that both correlate and inversely correlate with the results of functional studies (**Supplementary Tables S1**)
Genes (11): BRCA1, BRMS1, CMTM8, DNAJA3, DNAJB6, HMOX1, KRT8, MYH9, PDCD4, SP1, TIMP2

Column: oncotarget-07-22245-s002.docx-2-Expected_2
Caption: regulate genes that both correlate and inversely correlate with the results of functional studies (**Supplementary Tables S1**)
Genes (122): ACSL4, ADAM17, AFAP1, AKAP11, ALCAM, ANKRD28, ANXA2, APP, ARFGEF1, ARRB1, AURKA, BMI1, BMPR2, CAPN2, CASP8, CAV1, CCDC88A, CCN1, CCN2, CD151, CD40, CD44, CDCP1, CDK5, CSE1L, CTBP2, CTNNAL1, CTNNB1, CTTN, CUL4A, CXCL8, CYP2J2, DAB2, DIDO1, DOCK1, E2F5, ECT2, EGFR, EGR1, EIF2AK2, EPHB2, ERBB2, F2R, F2RL1, FER, FGF2, FNBP1L, FOXQ1, GNA12, GNAI3, GOLPH3, HAS3, HGF, HIF1A, HNRNPK, IFNAR1, IGF1R, ILF3, ILK, IQGAP1, ITGA2, ITGA6, ITGAV, ITGB1, ITPR1, JAK1, JAK2, KPNA2, KRAS, LCK, LIMK1, LIN28B, LTBP2, MAP2K1, MAP3K7, MAP3K8, MAP4K4, MAPK1, MERTK, MET, MGAT5, MUC1, NES, NOTCH2, NRAS, NRG1, PAK2, PLAU, PLD1, PODXL, PRKCA, PRMT6, PTGER4, PTHLH, PTPN11, RAB21, RAC1, RALB, RANBP9, RAP1B, RHOB, RIGI, ROR1, RPS6KA3, RUVBL1, SDCBP, SERPINE1, SLC12A2, SMAD4, SPP1, STAT3, SYNM, TCF12, TMBIM4, TNF, TNFAIP8, USP9X, VCP, VEGFC, VGF, WASL, WWTR1

Column: oncotarget-07-22245-s002.docx-2-Inversely_related
Caption: regulate genes that both correlate and inversely correlate with the results of functional studies (**Supplementary Tables S1**)
Genes (19): ACTN4, ARF1, ARHGEF1, C1QBP, CDC25B, DPAGT1, ETS1, HNRNPA2B1, LEP, LGALS1, MAPK8IP3, MDK, MTA1, ORAI1, PPFIA1, PTP4A2, S100A4, SHC1, SRC

Column: oncotarget-07-22245-s002.docx-2-Inversely_related_2
Caption: regulate genes that both correlate and inversely correlate with the results of functional studies (**Supplementary Tables S1**)
Genes (27): ADAM9, ARRDC3, ASNS, BMP6, CAT, CD47, CDH1, EBI3, FAF1, FBXL2, GNAI1, LAMC2, MEN1, MINDY3, PALLD, PRKD1, PRKN, PTPN1, RAP1GAP, RASA1, SACM1L, SPRY2, STAT1, TIMP1, TP53INP1, TPM3, WDR44
